Source: Rummagene, which extracts columns of genes from supplementary tables. Genes are given as human symbols even where the study used another organism, and not in the table's order.

Genes (105): PTTG1, TROAP, SPMIP5, CDC7, CDCA2, KITLG, CHEK1, SACK1D, CCNE1, PDSS1, TPX2, CDC25A, E2F2, HJURP, SYBU, CYP4X1, C10orf90, PIF1, CENPE, KIF14, APBA2, CENPA, CDCA5, ANLN, UBE2T, SKA3, FAM111B, KIF4A, NUF2, THSD4, MAML2, KIF18A, SEMA3C, BUB1B, KIF20A, CENPI, GSDMC, TYMS, FOXM1, EZH2, BUB1, SACK1B, CDCA8, TMPRSS13, CEP55, DEPDC1, ACADSB, PLIN5, ADCY5, DLGAP5, KLHDC1, LRP8, THPO, RBM24, SYNM, CDCA3, AURKA, LOXL4, TTK, MKI67, KIF15, CCL20, DCLK1, RASAL1, SERPINI1, SKA1, MYBL2, DEPDC1B, CDC20, NCCRP1, STIL, MCM10, ADAM33, EXO1, MND1, SVEP1, RRM2, KIFC1, IQGAP3, BLM, TSPAN33, S100B, UBE2C, CYP4B1, ASPM, CENPF, NDC80, PBK, GTSE1, AURKB, MEX3A, CPE, TRIP13, NMU, E2F7, LAMP3, ACOX2, MELK, GPR19, CDC45, KIF23, CFD, CRYAB, SMC1B, ADRA2A
Column: 12885_2021_8318_MOESM3_ESM.xlsx-Sheet1-Table_S3_ROC_analysis_of_DEGs_based_on_TCGA_samples; 12885_2021_8318_MOESM4_ESM.xlsx-gene_information-Unnamed_1
Caption: was taken to get 105 heterogeneous-related genes that could specifically identify TNBC (Additional file **3**)  Additional file 3: Table S3. ROC analysis of DEGs based on TCGA samples

Genes (5): EXO1, SACK1B, S100B, CFD, TYMS
Column: 12885_2021_8318_MOESM6_ESM.xlsx-genes_information_for_PFI-Table_S6_The_clinical_data_and_the_result_of_Cox_regression_analysis_in_DFI_and_PFI_models
Caption: < 0.05 affected the PFI of 120 TNBC patients. As shown in Additional file **6**  Additional file 6: Table S6. The clinical data and the result of Cox regression analysis in DFI and PFI models

Genes (108): PDSS1, TMPRSS13, LRP8, ACADSB, PIF1, KIF14, APBA2, CDCA3, CEP55, CENPI, ADCY5, CCNE1, AURKA, THPO, CENPF, CCL20, NUF2, SACK1D, TPX2, BLM, MND1, ADAM33, CYP4B1, TTK, E2F7, KITLG, KIF20A, TROAP, UBE2T, EZH2, SYBU, LOXL4, GSDMC, CYP4X1, UBE2C, SVEP1, PBK, BUB1B, MCM10, PCDH19, STIL, SMC1B, AURKB, ANLN, SERPINI1, E2F2, DCLK1, RRM2, NCCRP1, LAMP3, THSD4, CENPA, KIFC1, MELK, NDC80, CDCA5, S100B, CHEK1, MRAS, CDC7, ADRA2A, KIF4A, CDC45, SPMIP5, GTSE1, SKA1, NMU, MKI67, MAML2, CFD, MEX3A, TSPAN33, CPE, ASPM, DEPDC1B, SEMA3C, FOXM1, ACOX2, MYBL2, KIF23, C10orf90, TRIP13, CDC20, KLHDC1, PGM5, FAM111B, KIF15, BUB1, KIF18A, IQGAP3, CDC25A, EXO1, CDCA8, TYMS, CRYAB, HJURP, PLIN5, DLGAP5, RASAL1, SYNM, SKA3, RBM24, CDCA2, PTTG1, CENPE, SACK1B, DEPDC1, GPR19
Column: 12885_2021_8318_MOESM9_ESM.xlsx-triple-negative_breast_cancer-Table_S7_OS_analysis_of_TNBC; 12885_2021_8318_MOESM9_ESM.xlsx-breast_cancer-Table_S7_OS_analysis_of_BC
Caption: We also confirmed the relationship between EXO1 expression and OS in TNBC (Additional file **9**)  Additional file 9: Table S7. OS analysis of TNBC and Breast cancer

Genes (125): KIF15, EZH2, FAM111B, H2BC11, ANLN, SACK1B, S100B, FGFBP1, GPC3, CFD, CENPE, KIF18A, CDC20, DCLK1, SERPINI1, PIF1, MT1A, PDSS1, SKA1, THSD4, TSPAN33, EXO1, CENPA, THPO, CDCA3, TLL1, KIF23, PBK, E2F2, MKI67, LOXL4, CENPI, KIF4A, PTTG1, NMU, CRYAB, GPR19, FOXM1, GALNT3, SEMA3C, RRM2, LRP8, CDCA8, ACADSB, NUF2, SMC1B, AURKA, E2F7, NDC80, PDZRN4, DEPDC1B, RASAL1, IQGAP3, FGFBP2, CDC45, MAOA, SVEP1, ACOX2, DEPDC1, CYP4X1, TMPRSS13, PLIN5, PCOLCE2, BUB1B, DLGAP5, SYNM, SKA3, KIF14, APBA2, BUB1, TROAP, TTK, ABCA8, KLHDC1, ADH1B, AURKB, CYP4B1, ADRA2A, SPMIP5, PLIN1, STIL, CEP55, KIFC1, CDC25A, NCCRP1, LAMP3, SACK1D, SYBU, NPY1R, GTSE1, KRT6A, MELK, TJP3, CENPF, TPX2, KIF20A, CCNE1, CPE, CDCA5, UBE2T, C10orf90, BLM, KITLG, CCL20, CDC7, MCM10, GSDMC, UBE2C, CDCA2, ADAM33, MAML2, GPD1, CHEK1, MYBL2, TYMS, MND1, TMEM132C, MEX3A, TRIP13, MYBL1, RBM24, FADS2, HJURP, ASPM, ADCY5
Column: 12885_2021_8318_MOESM2_ESM.xlsx-The_DEGs_in_GES62931-Table_S2_The_DEGs_in_GES62931; 12885_2021_8318_MOESM2_ESM.xlsx-The_DEGs_in_GSE115275-Table_S2_The_DEGs_in_GSE115275; 12885_2021_8318_MOESM2_ESM.xlsx-The_DEGs_of_normal_sample_and_T-Table_S2_The_DEGs_of_normal_sample_and_TNBC_sample_in_TCGA; 12885_2021_8318_MOESM2_ESM.xlsx-The_DEGs_of_non-TNBC_sample_and-Table_S2_The_DEGs_of_non-TNBC_sample_and_TNBC_sample_in_TCGA
Caption: Additional file 2: Table S2. The DEGs in GEO and TCGA datasets

Paper: PMC8165798
